Paper: PMC6386255
Source: Rummagene, which extracts columns of genes from supplementary tables. Genes are given as human symbols even where the study used another organism, and not in the table's order.

Column: pone.0212645.s004.xlsx-S1_Table_BTS-ID
Caption: genes (17%) were upregulated and 368 genes (83%) were downregulated in BTS affected dogs (**S3 Table**)  List of differentially expressed genes with a false discovery rate (FDR) of less than <0.05. Sorted by log2 fold change.ID, gene identifier of the Entrez Gene database of NCBI; BaseMean, mean of normalized read counts across all samples; LfcSE, standard error of the log2 Fold Change; Stat, the log2 fold change divided by lfcSE; FDR, false discovery rate, refers to Benjamini-Hochberg adjusted p- value.(XLSX)  Click here for additional data file
Genes (329): ACKR2 ACTBL2 ADAMTS14 ADGRE5 ADSS1 AGPAT2 AHCY AKAP12 ALPL ANGPTL7 ANO3 APBB1IP ARHGEF28 ARID3A ARSH ASS1 ATP13A4 BAG2 BAMBI BARX2 BCAS1 BEX5 BHLHA9 BICDL2 BLNK BMP2 BMP4 C1QL1 CA2 CABYR CACNA1G CACNA1S CALHM4 CAPN12 CAPN2 CAPN6 CAPN8 CCDC92 CCR1 CD164L2 CD55 CD82 CDC25B CDK15 CDKN2B CEACAM18 CFAP263 CHAC1 CHGA CLDN14 CLDN17 CNTNAP2 COL8A2 COL9A2 COL9A3 CPN2 CRNN CRYBG3 CSDC2 CSF1 CTSZ CUX1 CYB5R2 CYP24A1 CYRIA DAPL1 DCBLD2 DDHD2 DLX3 DLX4 DMGDH DNAJC6 DSC2 DSG4 DUSP10 DUSP14 ECEL1 ECHDC1 EFHD1 ELF4 ELF5 EMB EMILIN3 EML1 ENPP1 ETNPPL F2R FADS6 FAIM FGF22 FGF5 FHOD1 FHOD3 FLT3LG FOXN1 FRRS1 FTL FZD3 GAS7 GFPT2 GJA1 GJA3 GJB2 GJB6 GMCL1 GNMT GPRC5D GRB14 H1-0 HAGH HCN2 HECW1 HEG1 HEPHL1 HIGD2A HIVEP2 HMGN2 HOXC13 HRH1 HRH2 HSD17B14 HSPA2 HTR5A IDH1 IL13RA1 IL38 INHBB ITGA5 ITGA9 ITPRID1 IVL JMY KCNN4 KIAA0930 KISS1 KLK12 KLK6 KRT16 KRT25 KRT26 KRT27 KRT28 KRT32 KRT33A KRT35 KRT36 KRT39 KRT40 KRT71 KRT72 KRT74 KRT82 KRTAP11-1 KRTAP13-2 KRTAP16-1 KRTAP24-1 KRTAP26-1 KRTAP7-1 KRTAP8-1 LAMA4 LAP3 LCP2 LDHB LEF1 LIX1 LMOD2 LONRF3 LOXHD1 LPAR6 LRRC15 LRRN2 LVRN LY6G6D LYG1 LYG2 LZTS1 MAMLD1 MARCKSL1 MAT1A MCU MDFI MEDAG MEST MLF1 MPP2 MREG MSI1 MSX2 MT1E MT4 MYL6B MYPN NCKAP5 NFATC2 NOTUM NOVA1 NPTX2 NRBF2 NRG2 NUP210 NXPE4 NYAP1 OSBP2 OTOP2 OTUB2 OVOL1 P4HA1 PADI1 PADI3 PARP8 PDCD4 PDE8A PDZRN3 PIK3R5 PINLYP PLEKHO2 PLK3 PLOD3 PPP1R18 PPP2R1B PREP PRICKLE1 PRKD1 PROCR PROM1 PRR9 PRSS22 PRSS53 PSORS1C2 RAB39B RAB3IL1 RAMP1 RAPH1 RASA3 RASL10B RBPJ RELT REV1 RHCG RND2 RNF112 RNF152 RNF180 RNF222 RNF34 ROGDI RTKN2 S100A3 SACK1C SACK1D SACK1G SAMD4A SCNN1B SCNN1G SELENBP1 SEMA6A SERINC2 SERPINB11 SFRP1 SFTPB SHC4 SHISA2 SLC1A4 SLC20A2 SLC27A6 SLC30A8 SLC38A3 SLC38A5 SLC39A10 SLC39A8 SLC40A1 SLC45A3 SLC49A4 SLC4A1 SLC5A8 SLC66A1 SLC6A14 SLC7A8 SLCO5A1 SMAD6 SMOX SMPDL3B SNN SP6 SPAM1 SPINK6 STARD10 STEAP1 STK10 STMN2 STOX1 STX1B STXBP1 SYCP2L SYN3 TBX5 TCHH TCHHL1 TDRD12 TDRP TESC TGFBR2 TGM6 THBS2 THEMIS2 TMCO4 TMEM45B TMEM86A TNNC1 TNNC2 TNNI1 TP53INP2 TPD52L1 TRIP10 TRPM6 TSPO TST TTC38 UBASH3B UCHL1 VDR VLDLR VSIG8 WDR88 ZBED2 ZDHHC14 ZDHHC18 ZDHHC21 ZDHHC9

Column: pone.0212645.s011.xlsx-Sheet1-Unnamed_368
Caption: for variants consistent with a dominant mode of inheritance resulted in 64 protein-changing variants (**S10 Table**)  Protein-changing variants hetero- or homozygous in cases, absent in control Greyhounds and controls from other breeds.0 stands for the wild type allele, 1 for the variant allele. Dog GY432 was excluded due to unknown phenotype.(XLSX)  Click here for additional data file
Genes (15): BRD8 CACNA1H DDX60 DOK2 GPANK1 GPR52 HPS5 MACF1 PPP1R18 PRR35 RAB17 SERPINA3 SMUG1 STAB2 WNT6

Column: pone.0212645.s005.xlsx-S2_Table-ID
Caption: keratins (23 genes) and KAPs (51 genes) of the HS and the IRS cuticle (**S4**)  List of downregulated genes coding for keratin genes and their expression in the HS and HF.ID, gene identifier of the Entrez Gene database of NCBI; Log2FC, log2 fold change; FDR, False discovery rate, refers to Benjamini-Hochberg adjusted p- value. Keratin expression in humans and sheep as reviewed in Harland, D.P. and Plowman, J.E. [3].(XLSX)  Click here for additional data file
Genes (14): KRT25 KRT26 KRT27 KRT28 KRT32 KRT33A KRT35 KRT36 KRT39 KRT40 KRT71 KRT72 KRT74 KRT82

Column: pone.0212645.s005.xlsx-S2_Table-Gene_symbol
Genes (22): KRT25 KRT26 KRT27 KRT28 KRT31 KRT32 KRT33A KRT34 KRT35 KRT36 KRT39 KRT40 KRT71 KRT72 KRT73 KRT74 KRT75 KRT81 KRT82 KRT83 KRT85 KRT86

Column: pone.0212645.s008.xlsx-S7_Table-Gene_Name
Caption: Greyhounds, 1 Whippet. A total of 353 proteins were detected in HSs of dogs (**S7 Table**)  List of proteins identified by nLC-MS/MS in hair shafts of dogs.iBAQ, intensity based absolute quantification; LFQ, label free quantitation; top3, median normalized intensities of the three most intense peptides.(XLSX)  Click here for additional data file
Genes (306): ABHD14B ACADVL ACP3 ACTC1 ACTG1 ACTN1 ACTN4 ADAM9 AHNAK AKR1A1 ALB ALDH2 ALDOA ANKRD26 ANXA1 ANXA2 ANXA5 ANXA8L1 APRT ARHGAP4 ARL8B ARPC4 ASAH1 ASL ASS1 ATP5F1A ATP5F1B ATP5F1C ATP5MF ATP5PB ATP5PO ATP7A BLMH CALHM4 CALM1 CALML3 CAND1 CAPN12 CASP14 CCDC150 CCDC186 CCDC68 CD109 CDC42 CDSN CFL1 CLTC COL12A1 COL1A1 COL1A2 COL6A1 COL6A2 COL6A3 COQ10B COX4I1 CRYBG1 CS CSN1S1 CSN2 CSNK1A1 CSNK1D CSRP1 CST6 CTSD CUL7 CYC1 DNAH5 DNAJB6 DSC2 DSC3 DSG1 DSG3 DSG4 DSP DUSP14 DYNC1H1 DYNLL1 ECHDC1 EEF1G EEF2 EIF3M EIF4A1 EIF4G1 ENO1 ETFA FAAH FABP4 FABP5 FAM184B FIS1 FLG2 FLNA FLNB FSIP2 GAPDH GCAT GCHFR GDPD3 GM2A GOT2 GPI GPNMB GPRC5D GRIK5 GSDMA GSN GSTM1 HADH HADHA HAGH HEPHL1 HK1 HRNR HSD17B14 HSP90AB1 HSPA1L HSPA2 HSPA5 HSPA8 HSPB1 HSPD1 HYPK IFIH1 IL38 IQGAP1 IRAG2 JUP KALRN KLHDC3 KMT2D KPNB1 KRT1 KRT10 KRT14 KRT15 KRT16 KRT17 KRT2 KRT24 KRT27 KRT31 KRT32 KRT33A KRT34 KRT35 KRT36 KRT37 KRT38 KRT39 KRT40 KRT5 KRT6A KRT6B KRT6C KRT71 KRT72 KRT75 KRT77 KRT78 KRT79 KRT80 KRT82 KRT83 KRT84 KRT85 KRT86 KRT9 KRTAP11-1 KRTAP13-1 KRTAP16-1 KRTAP24-1 KRTAP25-1 KRTAP27-1 KRTAP4-4 KRTAP7-1 KRTAP8-1 LAMP2 LAP3 LDHA LDHB LGALS3 LGALS7 LMNA LRRC15 LYG1 LYG2 LYPLA2 LYST MDH1 MEMO1 MGST3 MLF1 MMRN1 MPO MSN MT-CO2 MYH14 MYH9 MYO9A NBEA NCCRP1 NCSTN NDUFC2 NME1 OTUB2 PADI3 PARK7 PCBP1 PDCD6 PERP PFN1 PHB1 PHB2 PKM PKP1 PKP3 PLA2G4B PLCB3 PLCD1 PLD3 PLEC PPIB PPP1CB PRDX1 PRDX2 PRDX6 PROCR PSAP PSMB2 PXDN RAC1 RACK1 RBL2 REXO1 RIDA RPL10A RPL11 RPL15 RPL27 RPL27A RPL31 RPL35A RPL6 RPL7 RPLP0 RPS10 RPS15A RPS19 RPS2 RPS20 RPS23 RPS3A RPS5 RPS7 RPS9 RPSA S100A10 S100A11 S100A14 S100A16 S100A2 S100A3 S100A6 S100A8 SACK1H SDR9C7 SEC24C SELENBP1 SERPINB13 SERPINB5 SFN SLC25A5 SOD1 SPTBN2 SRCAP SSH2 STAG2 SYNE3 TAGLN2 TAOK3 TCHH TGM1 TGM3 TICRR TMED10 TPI1 TPT1 TRIM29 TSPO TTN TUBA1A TUBA1C TUBA4A TUBB TUBB2A TUBB4B TXNRD1 UBA52 USP28 VCP VDAC2 VDAC3 VSIG8 WNT10B YWHAB YWHAZ

Column: pone.0212645.s009.xlsx-S8_Table-Gene_Name
Caption: and BTS group with a log2 fold change above one were identified (Fig 4, **S8 Table**)  Results of Student’s T-test on log2-transformed label free quantitation (LFQ) protein intensities.Missing protein intensities were replaced sample wise by imputing a random number from the low end of the log2-transformed LFQ distribution; test differences were calculated on the median LFQ intensities (log2 transformed) and p values (-log) were corrected for multiple testing by a permutation based approach to estimate a 5% false discovery rate (q values); significant test results are marked by “+” in the “significant C vs BTS” column, if a protein in the control group is significantly higher expressed than in BTS and gene names of significantly differentially expressed proteins are highlighted in bold characters.(XLSX)  Click here for additional data file
Genes (303): ABHD14B ACADVL ACP3 ACTC1 ACTG1 ACTN1 ACTN4 ADAM9 AHNAK AKR1A1 ALB ALDH2 ALDOA ANKRD26 ANXA1 ANXA2 ANXA5 ANXA8L1 APRT ARHGAP4 ARL8B ARPC4 ASAH1 ASL ASS1 ATP5F1A ATP5F1B ATP5F1C ATP5MF ATP5PB ATP5PO ATP7A BLMH CALHM4 CALM1 CALML3 CAND1 CAPN12 CASP14 CCDC150 CCDC68 CD109 CDC42 CDSN CFL1 CLTC COL12A1 COL1A1 COL1A2 COL6A1 COL6A2 COL6A3 COQ10B COX4I1 CRYBG1 CS CSN1S1 CSN2 CSNK1A1 CSNK1D CSRP1 CST6 CTSD CUL7 CYC1 DNAH5 DNAJB6 DSC2 DSC3 DSG1 DSG3 DSG4 DSP DUSP14 DYNC1H1 DYNLL1 ECHDC1 EEF1G EEF2 EIF3M EIF4A1 EIF4G1 ENO1 ETFA FAAH FABP4 FABP5 FAM184B FIS1 FLG2 FLNA FLNB FSIP2 GAPDH GCAT GCHFR GDPD3 GM2A GOT2 GPI GPNMB GPRC5D GRIK5 GSDMA GSN GSTM1 HADH HADHA HAGH HEPHL1 HK1 HRNR HSD17B14 HSP90AB1 HSPA1L HSPA2 HSPA5 HSPA8 HSPB1 HSPD1 HYPK IFIH1 IL38 IQGAP1 IRAG2 JUP KALRN KLHDC3 KMT2D KPNB1 KRT1 KRT10 KRT14 KRT15 KRT16 KRT17 KRT2 KRT24 KRT27 KRT31 KRT32 KRT33A KRT34 KRT35 KRT36 KRT37 KRT38 KRT39 KRT40 KRT5 KRT6A KRT6B KRT6C KRT71 KRT72 KRT75 KRT77 KRT78 KRT79 KRT80 KRT82 KRT83 KRT84 KRT85 KRT86 KRT9 KRTAP11-1 KRTAP13-1 KRTAP16-1 KRTAP24-1 KRTAP25-1 KRTAP27-1 KRTAP4-4 KRTAP7-1 KRTAP8-1 LAMP2 LAP3 LDHA LDHB LGALS3 LGALS7 LMNA LRRC15 LYG1 LYG2 LYPLA2 LYST MDH1 MEMO1 MGST3 MLF1 MMRN1 MPO MSN MT-CO2 MYH14 MYH9 MYO9A NBEA NCCRP1 NCSTN NDUFC2 NME1 OTUB2 PADI3 PARK7 PCBP1 PDCD6 PERP PFN1 PHB1 PHB2 PKM PKP1 PKP3 PLA2G4B PLCB3 PLCD1 PLD3 PLEC PPIB PPP1CB PRDX1 PRDX2 PRDX6 PROCR PSAP PSMB2 PXDN RAC1 RACK1 RBL2 REXO1 RIDA RPL10A RPL11 RPL15 RPL27 RPL27A RPL31 RPL35A RPL6 RPL7 RPLP0 RPS10 RPS15A RPS19 RPS2 RPS20 RPS23 RPS3A RPS5 RPS7 RPS9 RPSA S100A10 S100A11 S100A14 S100A16 S100A2 S100A3 S100A6 S100A8 SDR9C7 SEC24C SELENBP1 SERPINB13 SERPINB5 SFN SLC25A5 SOD1 SPTBN2 SRCAP SSH2 STAG2 SYNE3 TAGLN2 TAOK3 TCHH TGM1 TGM3 TMED10 TPI1 TPT1 TRIM29 TSPO TTN TUBA1A TUBA1C TUBA4A TUBB TUBB2A TUBB4B TXNRD1 UBA52 USP28 VCP VDAC2 VDAC3 VSIG8 WNT10B YWHAB YWHAZ

Column: pone.0212645.s007.xlsx-Sheet1-Gene_symbol
Caption: (FOXN1, HOXC13 and MSX2), which are known to play a role in HS formation (**S6 Table**)  List of downregulated genes important for HF differentiation and HS formation, their tissue expression and disorders associated with variants in these genes including references.ID, gene identifier of the Entrez Gene database of NCBI; Log2FC, log2 fold change; FDR, false discovery rate, refers to Benjamini-Hochberg adjusted p- value; IRS, inner root sheath; HF, hair follicle; ORS, outer root sheath; DP, dermal papilla. [50, 52–55, 65, 66, 72–83].(XLSX)  Click here for additional data file
Genes (14): BMP2 BMP4 DLX3 DSC2 DSG4 FOXN1 HOXC13 LEF1 MSX2 PADI3 PRSS53 S100A3 TCHH TCHHL1
